Source: Rummagene, which extracts columns of genes from supplementary tables. Genes are given as human symbols even where the study used another organism, and not in the table's order.

Genes (15): APOA4 APOC2 CNR1 FABP4 FABP5 FXR1 HNF4A KCNJ2 KCNJ4 PTGER3 S1PR1 TRPC3 TRPC6 TRPV1 TRPV4
Column: main.pdf-8-Target; main.nxml--Target
Caption: dysregulation of lipid chaperones and lipid receptors induced by lncRNAs and diseases (Fig. 5, **Table 2**)  LncRNAs and lipid signalingFABP5FABP4Apolipoprotein gene clusterAPOA4APOC2APOG4S1PR1CNR1CB2RPTGER3CPT1KCNQ3/ KCNK3KCNJ2KCNJ4TRPV1TRPV4TRPC3TRPC6PPAR-γHNF4AFXR1LXR

Genes (15): ABCA1 ACER3 ACSL1 ACSL3 ADAM10 CD36 CERS1 CERS6 DGAT2 FAS HMGCR NFIA PNPLA2 SPHK1 SPHK2
Column: main.nxml--LncRNA

Paper: PMC10248733
